Paper: PMC6876280
Source: Rummagene, which extracts columns of genes from supplementary tables. Genes are given as human symbols even where the study used another organism, and not in the table's order.

Column: mmc2.xlsx-Sheet1-Table_S1_Related_to_Figure_1_CRISPR_Screen
Caption: either an HLA-B-specific or a pan-HLA-A/B/C antibody encoded epigenetic regulators (Figures 1C and S1A; **Table S1**)  Table S1. CRISPR Screen, Related to Figure 1
Genes (86): ABCA6 ADD3 ADNP2 ADRB3 AGTR1 ANKDD1A ANKRD11 ANXA6 ARSA B4GALT3 C1orf141 CEBPG CLTCL1 COG6 COX7C DAO EPC1 EXOC3 F8 FAT4 FECH FRMD3 GPBP1 GSDME H3-3A IRF2BPL KCNIP3 KDM4A KLHL10 KMT5A LAMTOR5 LIN28B LMO1 MBP METTL25 MKI67 MLEC MRPS27 MTMR14 MYO3B NFS1 NOL9 NOTUM NRDE2 OLAH ONECUT3 OSBPL11 OSR2 PATL2 PCDHGA7 PCOLCE PDK4 PIRT PLXNA1 PPP1R12A PRELID1 PRKCE RAD9B RPTN RUMY1 SFTPD SHROOM4 SLC38A5 SLC48A1 SLCO2B1 SLFN11 SMCHD1 STIMATE STX3 SUGT1 SVOP TANGO6 TAS2R14 TASOR2 TCEAL3 TFAP2B TLR10 TMEM232 TTC12 VCX WIPF1 XIRP2 XPO1 ZNF593 ZNF625 ZNF699

Column: mmc2.xlsx-Sheet1-Unnamed_4
Caption: either an HLA-B-specific or a pan-HLA-A/B/C antibody encoded epigenetic regulators (Figures 1C and S1A; **Table S1**)  Table S1. CRISPR Screen, Related to Figure 1
Genes (85): ABCC4 ABL1 ADA2 ADAMTS19 ADH4 ADORA3 AGL ANO4 ARHGAP17 ASAP2 ATG9A BLTP2 BLVRB CA9 CAD CCDC82 CCDC97 CHKA CNIH3 DDX6 DOT1L ECD EDEM2 ELP6 EXOC8 FAM156A FBXL16 FGD3 GPM6A GRN HIGD2A HINT1 IFNGR1 IFT20 IKBKG IL10RB ILDR1 KCNQ5 KDM4A KLHL11 KRTAP13-4 KRTAP5-9 LRRC14 LSMEM2 MAPK10 MFF MGAT4B MSMP MTMR7 MYO3A N4BP3 NGB NSMCE1 NUTM2E OR52K1 OSR2 OVOL2 PARP1 PC PCDHGA7 PCMTD1 PHACTR3 PIM1 PRELID1 PRRT2 PRSS35 RNASE3 RNF25 RPTN SLC43A3 SLC4A9 SPATA22 STK11 SVOP THEM5 TREML2 USP8 VCX VIPR2 VXN WDR82 ZC3H12A ZNF276 ZNF699 ZNF721

Column: mmc3.xlsx-Sheet1-Table_S2_Related_to_Figure_7_Gene_lists_for_clusters_1_and_2_in_heatmaps
Caption: type were largely distinct, with the notable exception of MHC-I APP genes (Figure S7B; **Table S2**)  Table S2. Gene Lists for Clusters 1 and 2 in Heatmaps, Related to Figure 7
Genes (71): ABCF2 ACSS1 ALDH3A2 APOL3 ASPHD2 ATP9A BCL2L14 C2 CASP7 CASZ1 CEND1 CIITA CRYBG1 CXCL11 DISP2 DLL3 DPYSL5 EBNA1BP2 EPHB2 EPSTI1 FJX1 FOXD2 GALR2 GBP1 GBP3 GDAP1 GINS3 GOLM1 HIVEP3 HLA-B HLA-C HOXD13 IFI27 IFIT5 IKZF3 ISG20 KCTD12 LGALS3BP MAPK8IP2 METTL13 MT2A MVP NEIL2 NEXN NLRC5 NNMT NTMT1 NTNG2 OAS3 PIK3R3 PSMB8 PSMB9 RGS16 RIGI SAMD9L SERPING1 SLC10A4 SLCO4A1 SP110 SPATA22 TAP1 TAP2 TMEM229B UBE2L3 USP18 VMA12 WDCP WNK2 WNT5B XAF1 ZNF232

Column: mmc3.xlsx-Sheet1-Unnamed_1
Caption: type were largely distinct, with the notable exception of MHC-I APP genes (Figure S7B; **Table S2**)  Table S2. Gene Lists for Clusters 1 and 2 in Heatmaps, Related to Figure 7
Genes (56): A2M ABTB2 ACTL8 ADAM11 APBB1 APLN BATF3 BIN1 BNIP5 BTBD9 CA13 CAV1 CDKN1A CHRD CLCN4 CSRP3 DLX3 DLX4 FLVCR2 FST GATA3 GPD1L HAS1 HLA-DPB1 IGFN1 LIF MAP3K7CL MT1A NBL1 NEK11 NRIP3 OPTN PADI4 PAQR5 PCDH1 PJA1 PLB1 PODXL PPFIBP2 PRDM11 PRRG4 RAPH1 RHBDF2 RHOBTB2 RTL5 SCRT2 SDC2 SLC44A1 SLC9A7 SVOP TBXAS1 TP53I11 TRABD2A TRPM2 VDR XIRP1

Column: mmc3.xlsx-Sheet1-Unnamed_4
Caption: type were largely distinct, with the notable exception of MHC-I APP genes (Figure S7B; **Table S2**)  Table S2. Gene Lists for Clusters 1 and 2 in Heatmaps, Related to Figure 7
Genes (10): ABTB2 CASP7 NLRC5 PSMB8 PSMB9 SERPING1 TAP1 TAP2 TRPM2 XAF1
